Gene lists read by software from the paper's tables and supplementary files (Rummagene). Names were converted to human gene symbols, whatever the organism studied; row order is not kept.

Genes (277): ACP5 GZMH HSPA8 TBC1D4 PTPN7 ARID5B RGS2 NFKBIZ WDR1 ICA1 PRDX1 RPS4Y1 DNAJB1 STAT1 CFLAR RPS29 CH25H IFI6 RPS17 HLA-DPA1 RPL41 HLA-A IER2 SCML4 GK DUSP2 COX5A HLA-DRA SERPINH1 STAM TNFRSF1B IL10RA DNPH1 HERC5 ICOS RPL27A GIMAP7 CKS2 SERINC5 PBXIP1 CTSC TPI1 PTGER4 GEM IL2 IKZF4 GNG5 TTN PELI1 ZFP36L1 CST7 FOSB AREG GADD45B CMC1 TFRC RPS6 SPOCK2 LAG3 GNG2 USP15 HPGD PRF1 RPL31 SLAMF1 TNIP1 RPS18 RPL23A HLA-DQA1 SHMT2 TXNIP NR3C1 TNFRSF4 LTA CACYBP CALR ADTRP SKAP1 RPS25 MT-ND4L HSPD1 TUBA1B HSPA1B IL2RG CALM3 PIK3R1 IL7R PKM DUSP10 CD59 EPSTI1 RPS27A PGAM1 RPL17 MAGEH1 RNF213 GPX1 RPL36A CD40LG GZMB LSP1 DNAJB4 PHLDA1 GBP5 CXCR6 CXCR4 LPAR6 IL32 PPM1G RTKN2 FKBP1A UGP2 PTPN22 H4C3 UCP2 HTATIP2 CTLA4 PMAIP1 NCF4 LBH DOK2 CUL9 CD74 NLRP3 PARK7 FCMR NKG7 TAP1 KLRB1 SH2D2A DUSP1 F5 ID3 RPS14 PFN1 RPL13 HLA-DRB5 HLA-DRB1 CXCL13 FOXP3 HLA-DMA GBP4 RCBTB2 TNFAIP3 TRAT1 STAT3 SNX9 CD70 SYNGR2 LAIR2 IQGAP1 RPL3 SPATS2L RPL27 ANKRD55 STMN1 HSPA1A SYNE2 CD7 DNAJA1 RPL39 GLUL MX1 PYHIN1 GIMAP4 PASK ENTPD1 ANXA1 LYST RPS20 IRF4 IL2RA TXNDC17 EZR GLIPR1 UBB IL1R2 RPL7 RPL26 BATF BTG3 HSPE1 CD83 DYNLL1 ISG20 RPL34 LY6E TUBB4B VCP TYMP HNRNPA2B1 HLA-DPB1 DUSP16 RPL13A UBC ENO1 TUBB GZMA IL21R ACTB CASP1 APOBEC3C HLA-C HLA-DQB1 GAPDH OAS1 HAVCR2 TNFRSF9 CLIC1 HERPUD1 TIGIT JUN CD247 ZFP36L2 FCRL3 CD69 MAT2B HSP90AA1 SIRPG DUSP4 TRAF1 CCL5 CCR8 GPR183 MT2A RPLP2 LGALS3 NOP10 MRPS6 ISG15 BUB3 GPR171 NR4A2 RPS10 CYSLTR1 TNFRSF18 CARD16 OAZ1 TPP1 IKZF2 CDKN1A HSPB1 HSP90AB1 HSPH1 ATF3 GZMK MAST4 ZC3H12A PTTG1 REL GBP2 RPS27 C1orf162 SRSF7 PHTF2 IRF1 RAC2 SQSTM1 CXCR3 JAK1 TNF SAT1 RPS2 NR4A1 HLA-B RPL21 CD27 IL2RB PPP1R15A RPS27L SOD1 GLRX CCL4 RPL38 RPL9 NAMPT TC2N
Column: 41467_2026_76101_MOESM3_ESM.xlsx-Tconv-CM-gene

Genes (821): AREG GABARAP PRMT2 RPS4X TAGAP SRSF2 TNFRSF9 ARID5A ATP6V0B CD82 RPLP2 PDE4B LYAR OASL BST2 CTSA ABLIM1 CCNDBP1 ARHGAP18 SKAP1 SLC4A7 COX5A CTSD TRIM22 CXCR3 RPL14 LDLRAD4 RPS13 ANKRD37 TTC39C CLK1 TBCB PRNP FGFR1OP2 TPP1 ARHGAP9 HPGD GSTK1 PHLDA1 IFI6 HLA-DQA1 CFLAR CITED2 CCR6 RPL13A SRI ARHGDIA CD69 CDC42EP3 MAST4 CALM1 RABGAP1L NOP58 GTF3C6 GAPDH ELOVL5 FOXP3 UGP2 DNAJB4 HSP90AA1 PLIN2 CRIP1 GZMH ODF2L B2M TXNDC17 LEF1 ACTG1 PRKAR1A ALOX5AP VMP1 AKIRIN2 WNK1 HLA-DPB1 HOPX TM9SF2 RPS11 GNG2 EPSTI1 UBXN4 EIF1 IL32 ENO1 ADAM10 RAD21 OAS1 PMAIP1 CD27 SPCS2 GIMAP1 RPS3 CD2 PPP1R15A ZYX PGK1 DHRS7 GLRX CDC37 BCL2L1 RNF213 PARK7 SYNE2 CH25H JUNB CXCL13 SERPINB9 RPS15 MSN VIM SURF4 PPP2R5C NR4A1 HSPE1 PLAC8 POMP CNOT6L UBE2D2 HLA-A TNF RPS27L MAT2A CASP4 CALM2 ARPC2 GNB2 CD247 CTSB ELF1 CCND2 CD4 RAC2 SH3BGRL3 PPP1R12A RACK1 EML4 RPS28 BRD2 RPN2 CMTM6 AMD1 PSMB1 ANXA1 MTHFD2 HMGB2 MYH9 RPS21 SH3KBP1 NDFIP2 IL2RA LCP1 RPS20 LIMS1 ZC3H7A COX17 NAMPT ANXA2 RPL38 ROMO1 RPS15A NOSIP PFN1 ARPC1B SOCS1 JUN RPS9 TNFRSF18 ITGAE ANKRD10 CCDC167 CD226 RPS29 DNAJA1 ARID5B TFRC SAT1 MAP4 GEM HSPH1 HSPA1B ATP1B3 SLC40A1 PRDM1 CCR7 RBM8A LDLRAP1 UBE2D3 TLN1 BHLHE40 IL18R1 RPL23 GPR171 WDR1 RGS1 PHPT1 PPM1G ARPC5L HPRT1 STK17B TPM4 GBP2 OSTF1 YWHAZ PPIB DOK2 GATA3 PRF1 DUSP1 IKZF3 RPL12 PDCD1 RAB9A LGALS1 DDIT4 NFKBIZ NDUFA6 CXCR6 ZC3H12A MCL1 TOX SMS COPE DYNLL1 SNRPG PSMD8 RNF167 H3-3B DBI RFTN1 OGDH KLF6 ANKRD28 GIMAP7 AZIN1 FOS RPL19 ITGB1 GBP4 RPS27A DEK RPL10 S100A4 RPS14 SPATS2L NOP53 SMC4 SAMD9L IDH2 IFRD1 EZR EEF1A1 TRAPPC1 HLA-DRB1 GPI LGALS3 GADD45B EIF3L JAK1 LPXN RPL35A PIM2 PBX4 RAB11FIP1 SH3YL1 ANXA6 PSMB9 MYL12B ANXA11 EMP3 AHSA1 RPL31 PHTF2 FAS EIF3E SAMSN1 RPL18A ATP5MC3 MAP4K1 DYNLRB1 CFL1 PRR13 RAN POLR2K COX8A TGIF1 EIF4G2 FYN HLA-B CD5 DDX3X PDIA6 BIRC3 TMSB4X MIF RPS5 ZFP36L2 SLAMF1 AP2M1 TRABD2A FKBP1A CASP8 BSG GALM CD99 ATM NUCB2 LSP1 KLRB1 ACTN4 CD28 FLNA RPL17 IQGAP1 HSPD1 NAP1L4 ZFAND2A IL2RG IDS LAIR2 TUBB4B UBE2A EEF1B2 RPS3A TOMM7 CD70 PNRC1 PGM2L1 LAG3 ITGB2 EEF1G UCP2 STOM CXCR4 STAT3 NHERF1 RPS8 IKZF2 STMN1 HLA-E CYTIP ZBTB38 SUB1 CDK2AP2 RSL1D1 ATP5MF RPS2 IRF1 TBC1D4 RPS23 TANK MX1 CSK RTKN2 ARF1 NASP RPL13 RPS24 RGCC HLA-C MYO1G AHNAK STIP1 RALY CD74 CORO1B EPS15 DNPH1 RSRP1 UBE2N TNIP1 AKAP13 MT1E CD84 RPL4 CCL5 TMBIM6 RPS6 TUBA1B TSC22D3 NOP10 RPL3 SEC11C ATP6V0E1 CTLA4 TUBA1A BTG3 ATP5F1B HLA-DRA DNAJB9 GPRIN3 HSPA5 ERN1 RAB27A ICOS ARAP2 MAGEH1 PREX1 SFT2D1 IL21R RPL9 ADGRE5 STAM DUSP10 PLK3 ZFAND5 RPS10 ACTB EED CELF2 CD59 STAT1 SUMO2 CASP1 H2AZ2 RPN1 CLEC2D TXN NCF4 ITGA4 F5 EIF5 LASP1 SLBP S100A11 MYADM CKS2 UBL5 ID2 EID1 ARPC3 SH2D2A PTPRC SHMT2 FAM177A1 CD48 HNRNPA3 ACOT9 RPL7 OPTN PTTG1 RPS17 IL1R2 RPL35 TUBA1C STK4 DUSP16 ELOB RPL36A RHOA TAGLN2 GET3 ATF3 WIPF1 RPL18 FABP5 UBA52 RPSA TNFAIP3 H2AZ1 PELI1 IL10RA RILPL2 PSME1 ARPP19 PSMB2 AUP1 LY6E CST7 RPL10A TCIRG1 BRK1 CKLF ATP6V0C PIM3 CASP3 ANXA5 CTSC LMAN1 S1PR1 RPLP0 PRDX1 SLA CLIC1 MT2A PSMA5 CYCS CD44 SRSF7 NR4A2 DDX24 RESF1 H1-2 HLA-DMA DERL1 ARL4A SPOCK2 P4HB RORA CD83 ICA1 CD96 CARD16 RAP1GDS1 NFATC2 HSPA8 CIB1 EMB ITM2A RPL37 RPS25 CUL9 VCP NACA RPL22 CLDND1 BZW1 CALR VOPP1 PPP1R18 SLC7A5 RBPJ GBP5 DDX5 TSHZ2 GADD45A BTG2 SEC61B IRF7 NIBAN1 STING1 UBE2B RPL36 H2AX TMEM50A HTATIP2 EIF2S3 RHOC LAP3 HLA-DRB5 EPC1 SCAND1 FHIT SYT11 S100A6 H3-3A PARP1 CMC2 PTPN22 GZMB ARF5 YWHAE HERPUD1 C12orf75 CD58 UBC DNAJB6 RPL21 RHOH IVNS1ABP ARHGAP25 PFDN5 GNG5 PGAM1 BAX CACYBP ISG15 CYBC1 APOBEC3C JPT1 SLC9A9 SH3BGRL USP15 PSMB6 CAP1 TNFRSF4 PAK2 GLUL BUB3 PSME2 NFKBIA RPL30 LCK SNX5 TCF7 HLA-DQB1 VDAC1 SIRPG RUNX3 CYBA SELENOT RPS16 YWHAQ C1orf56 MAF CCR4 ZFP36L1 ATP5F1E RAP1A OTUB1 C1orf162 ATP2B4 GIMAP4 PTPN7 NEDD9 PBXIP1 TNFRSF1B LDHA TIGIT RHOG RPS19 PHACTR2 CCR8 TENT5C ACTN1 RPL5 DUSP4 THADA CAPZA1 MYO1F BATF VAMP8 XAF1 PFKFB3 IKZF4 CHST11 SMARCA2 CHMP2A RPS7 TERF2IP MAT2B CCL4 ANXA7 MYL6 TXK LRRFIP1 SEC11A CD53 FTH1 RPL32 RNF19A SOD1 MAP1LC3B RPL29 TSPAN5 RPS18 IFI27L2 ROCK1 EIF4A3 SQSTM1 RGS2 SIRAL2 CREM TPI1 OGT MRPS6 NICOL1 ZFP36 YWHAB CHCHD2 GK LDHB HSPA1A PSMB3 AIF1 GLCCI1 CCNH PPP1CA WSB1 STARD7 RPL41 NINJ2 PSAP UBE2L6 ATXN1 PTBP3 RPL37A PLP2 PSMB8 CMC1 DDOST HNRNPLL RPL11 FRMD4B PARP8 SERTAD1 CD52 IL12RB2 HNRNPA2B1 FAAH2 ENTPD1 FAU HCLS1 SERPINH1 RPL27 IRF4 PSMA7 COX6A1 SYNGR2 PRDX3 UXT GZMK PTPRCAP RPL8 COTL1 GZMA SELENOK MYC DUSP2 RPL6 FOXN2 SPTAN1 CAPZB RPL7A METTL8 NABP1 CBLB RPL27A TPT1 CAPG ACTR3 RPL34 PRKCH RPL39 LYST EEF1D S100A10 HERC5 CFAP20 TAX1BP1 ITGAL IER2 RNF149 RPL15 SLC3A2 TUBB IDI1 CALM3 NKG7 REEP5 RALGDS FKBP5 RPL23A SRGN BACH1 TIPARP SP140 FCRL3 TPM3 LCP2 BBLN RHBDD2 RAC1 TMED9 KPNA2 RIPOR2 ACP5 VAMP5 DOCK8 IFI16 RPL26 APOBEC3G PKM FOSB RPL24 WDR83OS PDIA3 PABPC1 GPX1 GLIPR1 TSPYL2 PSMA6 TMEM59 ISG20 PPIA NDUFV2 HAVCR2 CSRNP1 HMGB1 SELPLG GOLGB1 NR3C1 SNRPB SMCHD1 CDKN1A ALDOA UBB PTGER4 TAP1 KIF5B SH2D1A RPS12 REL HLA-DPA1 DCP2 CAPN2 TRAF1 CD63 SDF4 RPS27 DNAJB1 NPM1 FERMT3 CDKN1B YWHAH ZNF331 PCBP1 ARL6IP5 JUND TYMP PYHIN1 SOCS3 CAST SP100 OAZ1 G3BP2 ARF4 GUK1 BTG1 LMNA TMIGD2 HSP90AB1 IL2RB
Column: 41467_2026_76101_MOESM3_ESM.xlsx-Tconv-N_Q-gene

Genes (869): TNFRSF9 PSMC4 HLA-C CORO1A RAC2 PTPRCAP TBC1D4 ARHGDIA ARHGEF1 MT2A MX1 GNG5 KPNB1 SLC3A2 ARID5B ZC3H12A MT-ND3 PPP1R18 TPM3 TNFRSF4 PRNP RPS27L BUB3 ITM2A SLC9A9 SESN1 CD52 RTKN2 PRF1 ANP32B USP10 PPDPF SNX20 CDK2AP2 HSPA1A REL PARP1 NACA SGK1 RPL18A ENO1 DUSP16 GLRX TANK MAP1LC3B PCBP2 GLIPR2 CD79B NUCB2 LYPLA1 WDR83OS SLC4A7 PHTF2 RHBDD2 CXCL13 GPR183 SLC2A3 BTG2 SELL RPL10 ARL6IP4 PCBP1 RPL4 CMTM7 SYT11 AKIRIN2 ODF2L LAIR2 CD48 PAXX WDR1 ZFP36 DR1 UGP2 SEC61B FAS ATP2B4 RNF10 CLTB HSPA1B CCDC107 SCML1 CASP4 NT5C NINJ2 TRAT1 RASAL3 RPL8 ATOX1 ARHGAP4 SEC11C TPT1 BAX ATP5MF PRKAR1A RFTN1 NAP1L4 JAK1 UBL5 VAMP8 PSMB6 TRAM1 DNAJB1 TNIP1 CAPZB PGAM1 HSP90AA1 NSA2 TSC22D4 TTC39C IKZF3 HLA-DPB1 LCP1 RASGEF1B VCF1 YWHAH DOK2 FERMT3 CD4 SERPINB9 TIGIT ITGB1 CCNI RCSD1 EEF1A1 TMEM9B NHERF1 FOSB TSHZ2 GNAI2 CXCR6 VIM PTPRC OASL ABLIM1 PBX4 LAT MYL12B SPATS2L TC2N NELL2 SOD1 RPL14 RNF213 ARF1 SPCS2 HLA-A SAMD9L SIRPG MIF ANXA6 ACTG1 PSMA5 GDI1 ISG20 RPL24 LDLRAP1 ISG15 GRSF1 TXN CREM RPS13 SELPLG MYO1F RPL36A EEF2 TPR RPS14 NDUFS6 MIEN1 STARD7 ARPC5L CD247 RPS27 FAU GZMB APEX1 ELOB SCML4 MIS18BP1 TNFSF8 PSTPIP1 RPL30 CD82 PHF11 TCF7 ARL6IP5 EPS15 PLIN2 LAMTOR1 RPS12 IL2RB TMCO1 USP15 EPB41 CST7 OGDH PSAP RPL23 PRELID1 CD63 CAPG LAG3 METTL8 GBP5 RPS3 RPL32 GK ARHGAP30 WIPF1 TAPBP HLA-DRB5 PRDM1 KIF5B HNRNPLL FCRL3 RPL18 C1orf162 MVP COX5A CCR6 P4HB SFT2D1 ZNF331 TTN GTF3A GCHFR PRKCH HMGB1 CAPN2 ARF5 LRBA NR3C1 CD2 SC5D CTSA HAVCR2 COX17 RPS23 FHIT MRPL41 HCLS1 CD27 ARPC4 TNIP2 MRPS34 HLA-DMA ITSN2 LYPD3 IMPDH2 DUSP4 SDF4 RPL31 COPZ1 PPP1R15A ARHGAP9 SP100 NAMPT CDC42EP3 DRAP1 SASH3 RHOF CAP1 RPL12 DUSP2 MAT2B PSMB2 BCAS2 ZBTB38 STK10 BTG3 CD84 GALM CXCR3 UBE2B LCK PDIA6 HERPUD1 PIN1 PSMB3 NDUFB10 FKBP8 RPS24 GNB2 HSPH1 ZC2HC1A ANXA11 GZMK IKZF2 SIT1 LGALS3 EIF5A ZAP70 SURF4 ANAPC11 DDHD1 RPL21 TFRC S100A6 PSMA7 IFI27L2 PTGES3 ITGAE RPL7 ACP5 CD83 DENND2D PYHIN1 PTPN7 TNFRSF18 HNRNPA3 ROCK1 ADAM10 GATA3 NPC1 TRIR GAPDH RHOA MRPS6 NAA50 SUMO1 PAK2 ELOVL5 RSL1D1 EVL RER1 RASSF5 DBI LIMD2 MYL6 FABP5 LDLRAD4 SPOCK2 RPS9 TPM4 SH3GLB1 HSPE1 B2M OAS1 CMTM3 HMGB2 RPS18 VCP PGM2L1 DPP7 TLK1 STMN1 CCR4 TOMM7 SUB1 LSP1 RAB5IF STK17B SNRPB CBX3 RALY CKLF ATM F5 TOX TRAF1 RBPJ IKZF4 EID1 JPT1 PPM1G S1PR1 CCL4 RPS6 CUL9 SCP2 MCL1 SLC40A1 TXK SH2D1A AP2S1 TMEM258 CLDND1 LDHB SLAMF1 GZMH EML4 MAP4 RACK1 NSD3 TUBB ID2 RAB27A AP2M1 RPL27A RPL37A PBXIP1 SEC11A CLEC2D CHMP1B SOCS3 PPP1R12A PABPC1 MTHFD2 GOLGA8B ENTPD1 JTB NCF4 EFHD2 TMC6 TADA3 VASP RNF19A GABARAPL2 PDCD1 RPL9 OGA TYMP EEF1B2 NICOL1 CTSC TMED9 IRF1 CHMP2A CTSD NPM1 RPL11 DEF6 UBE2L3 ICA1 PPP1CC TMEM59 SNX5 ATF3 FOXP3 HLA-DPA1 GPX1 RPLP1 TRABD2A TBC1D10C CCND2 KLF6 CXCR4 APOBEC3C LRP10 AP3M2 RORA PHACTR2 RANBP1 COX8A HSPA8 EED RPS25 RPL39 HLA-DQA1 CACYBP IFI16 PREX1 INPP5D AIF1 RAB11FIP1 ATP6V0B GNG2 ATP6V0C DNAJC1 SET ARPP19 CD55 RPL36 ADAR S100A10 SATB1 SLA PHPT1 COTL1 UQCR11 LY6E SH2D2A MAF MSN STAM YPEL5 SNX3 DNPH1 OAZ1 TRAPPC1 ARHGAP25 YWHAQ GUK1 GLCCI1 EIF2S3 RPS28 REEP5 SUMO2 CD74 CIRBP ZNF10 TPP1 BBLN IL18R1 PIK3R1 RPS15A NET1 TRIM22 WAS RPSA SMC4 RPL7A SERPINH1 XAF1 FLNA TMEM160 LIMS1 CD7 SH3BP1 GBP2 CARD16 RHOC NDUFA13 CALM3 NOSIP SIRAL2 CD70 DUSP1 FMNL1 KLRB1 PIM3 SRI PTGER4 COPE CBLB PSMD8 CD99 EMB PIM2 NFKBIA GET3 JAKMIP1 ANKRD10 NCOR1 IRF4 PTTG1 CYBA SMS SQSTM1 ISCU LEPROTL1 ANKRD28 ZBTB16 NOP10 UCP2 TLN1 NEDD9 SF3A2 RPL35A TSPAN5 PRMT2 RPL38 UBC S100A11 PPP4C FRMD4B CCNDBP1 RBX1 PSME1 SSNA1 IFI6 IQGAP1 APOBEC3G SAT1 MAP2K3 POLD4 ATP5MC3 ATP5F1E PPP1CA TCIRG1 JUN RIPOR2 SUSD3 TMX4 RPL34 ALDOA PKM TNF IL10RA IL2RA SCAND1 DUSP10 ST3GAL1 TRIM69 TMSB4X IRF7 HLA-B ATP6V0E1 LEF1 SYTL3 ATP5F1D CD44 HERC5 VOPP1 ITGB2 PSMB8 NIBAN1 RPLP0 RPL28 AURKAIP1 CYBC1 ARPC3 NFATC2 BST2 RABAC1 H2AZ2 ITGA4 TSPO PHLDA1 LAMP1 GLUD1 TCF25 BRK1 SLC75A1 PFKFB3 PDIA3 ALG13 MGAT4A TESPA1 WNK1 POMP ANXA1 CASP8 CHST11 PET100 RPL3 SPTAN1 MAST4 CSK RPL23A KLF2 ANXA2 PFKL CD58 TM9SF2 TAP1 ZNHIT1 PSMA6 FKBP1A RALGDS GRB2 S100A4 HNRNPU THADA CCR7 HMGN2 H3-3A RPS20 SH3BGRL3 HTATIP2 GPI EMP3 RPS7 NEDD8 RPL5 GZMA NABP1 CFL1 UBE2L6 CDC37 HLA-DRB1 NUDT5 TMPO CAST ARPC2 PARP14 PMVK SCAMP2 LGALS1 CARHSP1 ANXA7 RABGAP1L CD47 ACADVL HPRT1 ZYX HMGN1 YWHAB RAP1GDS1 SRSF4 SELENOT MYH9 DERL1 IL1R2 PELI1 CCR8 NR4A2 PRDX1 REX1BD RPL13 RPS4X RPL35 BATF UBA52 CORO1B SRP14 ZFP36L1 CMC1 CMTM6 RPS26 RPL10A ITM2B PARK7 RPL37 IFNAR2 ACTR3 LMO7 NKG7 RPS3A HSPB1 IDS GEM CD69 DNAJB4 TMEM50A COX5B ERH ANXA5 DHRS7 BCL2L1 UBB BSG TMEM243 AHNAK EIF3L PCSK7 ARGLU1 DYNLL1 CCDC167 GABARAP METTL9 RPS16 BLOC1S1 HLA-DQB1 CFLAR SEPTIN1 ACTN4 LYST LASP1 RPS8 RPL29 RHOG SHKBP1 EPSTI1 ACTB CD59 SYNE2 RPS27A ZC3H7A AHSA1 ARPC1B SYNGR2 UBXN4 RPL19 LPXN RBMS1 RPS21 CYSLTR1 PTP4A2 AKNA ZFAND5 LCP2 NFAT5 TALDO1 HPGD RAC1 AKAP13 ACTR2 VAMP5 FBXW5 STING1 FYN TMBIM6 GTF3C6 PSMB1 UBE2D2 CCM2 PMAIP1 ITGAL ALOX5AP HS3ST3B1 RPL22 RPLP2 PSMB9 EIF4B DYNLRB1 IDH2 MYO1G RAP1A C12orf75 EZR STAT1 TAGLN2 PLAC8 CLIC1 LITAF TOB1 ROMO1 IL12RB2 TERF2IP UBE2D3 LTB SAMSN1 MAGEH1 TPI1 SH3BGRL COX6A1 RNF187 LRRFIP1 AREG IL32 ICOS PFN1 CCL5 TNFAIP3 SLBP TLE5 SH3KBP1 MT1E IL21R SLC7A5 HOPX GPR18 SKAP1 STAT4 CYRIB FGFR1OP2 CTLA4 MAML2 CRIP1 ATXN1 ARHGAP18 UXT NFKBIZ IL2RG MTDH FOS SHMT2 MAP4K1 IL7R TNFRSF1B RAB11B EIF3E ADRM1 PPIB RPS5 YBX1 GBP4 CASP1 CHCHD2 RPL6 PLP2 OTUB1 PSME2 DEK PTPN22 OPTN TENT5C RPL27 RGS1 GPRIN3 LMNA SHFL CLTA CIAPIN1 CTSB TBCB HLA-DRA
Column: 41467_2026_76101_MOESM3_ESM.xlsx-Tconv-N_CM-gene

Genes (336): PLAC8 HOPX PARP1 PPP1CA UCP2 KLRB1 CAPG HLA-DQA1 ARHGAP15 GIMAP4 UGP2 ACP5 PRDX1 CXCL13 RGS1 TNFAIP3 FCMR NSG1 SNX9 PELI1 IL21R NOP10 GPR171 STAT1 SOD1 TIGIT PIK3R1 CCR6 USP15 BATF HSPH1 CTSC PSMD8 IL6ST RIPOR2 STMN1 RBPJ ENTPD1 DUSP4 FCRL3 MT-ND1 VIM HLA-DRA CLTA SLA GLRX HLA-DRB5 BST2 CPNE2 GZMK TPI1 MT-CO3 ACTB AREG NABP1 TAP1 TIAM1 MT-ND5 ACTG1 TIMP1 DYNLL1 TSHZ2 IL6R OAS1 RAC2 CD59 GIMAP7 PCBP1 RTKN2 TOB1 KLF6 CD79B PPP1CC TRAT1 HLA-DRB1 PSMB3 SIRPG NR3C1 CD74 RHBDD2 STOM MAT2B GNG5 CD52 TNFRSF18 CACYBP PHTF2 CORO1B LBH SCML4 CTLA4 PTGER4 TPT1 PTPRC IFNAR2 FKBP11 ID2 DNAJB4 CLEC2B RAC1 AHSA1 NDFIP1 CSK SEPTIN6 HPGD AHNAK ARPC1B RPS10 EGR1 THADA MAGEH1 CCM2 ADTRP ID3 HNRNPA3 SYTL2 RPS14 MTHFD2 GAPDH CD40LG NFKBIA PKM REL GK ERN1 UBC ITM2A NAMPT RNF213 HCLS1 DPP4 HSP90AA1 GLUL CD69 CARD16 SAMHD1 SIRAL2 PCED1B TRAF1 LIMS1 HSPB1 LAIR2 PIM2 RPL3 SCAND1 RPLP1 COX5A BBLN CD247 SQSTM1 LAT HLA-DPA1 KLF2 PTTG1 SERPINH1 CD28 BHLHE40 SPATS2L RPS3 HLA-A SLC25A3 ZNF292 ST3GAL1 YWHAB MT-CYB CALM3 CUL9 METTL8 HLA-DPB1 MYBL1 BTG3 CCR7 KLRG1 TOX FHIT RPS27A FOS STAM MT-ND2 MAST4 RPL36A CTSH PDCD4 SAMD3 CD7 LSP1 FYB1 CD200 HNRNPUL1 CCND2 ICA1 MYADM NCF4 CCL5 PBXIP1 FOSB IRF4 GBP2 SYNGR2 GPX1 GPR65 SHMT2 RPS21 PARK7 CCR8 CD27 PPM1G PTPN7 STAT3 CCDC141 DNAJB1 S100A10 NINJ2 IFNGR1 IRF7 HLA-DMA RPS27L NELL2 SFT2D1 GZMH SELL TNFRSF4 COX8A TSPYL2 FAS FKBP1A CORO1A TNFRSF9 TSC22D3 EPSTI1 GYPC IL32 CXCR4 ISG20 ZC3H7A HSPE1 TC2N S100A11 ANKRD28 LIMD2 IL1R2 MGAT4A HLA-C RPL23A SLAMF1 TXNIP LYAR IL7R TNF IL2RB IQGAP1 NOSIP RPS18 RPL27A HERPUD1 NKG7 OAZ1 ISG15 HSP90AB1 THEMIS HLA-DQB1 GZMA COTL1 ENO1 TBC1D4 GZMB HSPA8 RPS19 TYMP SESN3 ARID5B ARPC2 NDFIP2 PRKCH HERC5 FAAH2 SPOCK2 SKAP1 SAT1 TNFRSF1B IFI6 CD99 HSPA1B VCP DOK2 HMGN2 LCK CITED2 RPS12 RBMS1 RPL10 NAP1L4 MT-ND3 RPLP0 ALDOA GBP5 ZNF331 RHOH FABP5 CTSW PTGER2 GRSF1 BEX3 LMNA GEM HSPD1 ACTR3 HTATIP2 HSPA1A ADGRE5 TLK1 LYST PFN1 DNPH1 ICOS ZFP36 FOXP3 ZFP36L2 TUBB SUMO2 IL2RA F5 WDR1 CH25H IKZF4 TTN MX1 VMP1 SMC4 TPR PSMB8 PARP8 ANXA1 PMAIP1 IKZF2 PGAM1
Column: 41467_2026_76101_MOESM3_ESM.xlsx-Tconv-EM-gene

Genes (603): CHMP7 AOAH SRGAP3 PATL2 ATP5MK RPL24 PSMA6 JAKMIP2 RPS20 RPL22 SLFN12L APOBEC3G CD7 DUSP1 RPL39 RPS17 MYC ZNF101 DYNLL1 HLA-DQA2 KLRB1 BSG UBE2A PPP2R5C ICAM2 RPL23 SESN1 POLR2L CD300A MSN IMPDH2 AKAP13 RPL35A HLA-DRA POLR2G GNLY CD79B LCP1 TIAM1 HCST CCR8 RPSA CD74 OSTC CXCR3 TLN1 CD63 SPON2 CLEC2B CYTIP TBXAS1 HOPX RNF145 PIK3IP1 RPL12 STAM CD53 HLA-DQA1 RUNX2 EEF1G TMEM123 EEF1A1 PELI1 TOMM5 GPX1 EIF3E PPP2R2B PSMB2 TBC1D4 HLA-DQB1 CD3E ITGAE ERN1 TXK RPS21 RPL41 RPL37 CFL1 SYT11 ANXA5 SYNGR2 ANXA1 RABGAP1L CARD16 ADTRP RBPJ ANKRD28 RPL18 ID2 GAPDH CD52 SCAMP2 CAPG TIGIT SAMD9L CD3G ITGAL IL2RA COX7B CXCR6 UBE2L6 NDFIP1 CHMP1B VPS26A TMSB4X CD6 CD226 LYAR APOBEC3C ATP5F1C DUSP16 SC5D GZMM ANP32B RGS16 RPS25 CLU B2M AQP3 PPIA EMP3 FOXP1 SERP1 THADA FCRL6 POMP ATP2B4 PIM2 PLAAT4 RPS8 RPL32 TMSB10 RHOA TUBA4A RPL36 SYPL1 RGS9 EEF1B2 SEC61G C12orf75 GZMH MT-CO1 FCMR RPL15 TXN ATP5MC3 HLA-DRB5 PSMC4 LDHB SOD1 CORO1B MYL12B NAP1L1 ARID5A AP3M2 CKLF IFNG LPIN2 RPL29 RPS13 SPN CCL5 BHLHE40 IFI16 MYH9 SUB1 RPL3 MYO7A FOXP3 PLAAT3 ELOB ABRACL IFITM3 RPL18A DIAPH1 EPS15 EIF3F PSMB9 DBI PBXIP1 RBX1 PASK SELL TCF7 EFHD2 BTG1 PTBP3 ICA1 DNAJB1 DGKA ID3 TSHZ2 ARHGEF3 S100A10 TTN TNFRSF4 SLA2 HSPD1 RGS1 PAXX ARHGDIB JPT1 CD9 PSMB8 ADGRE5 XCL1 PTGER4 RCAN2 REEP5 ADAM19 CD244 SESN3 PLEK RPS2 PSMA4 S100A6 TNFSF10 S100A4 EPHX2 RAP1B SPOCK2 BEX3 TPI1 LIMD2 RNF7 IFI27L2 RPN1 TNF ITGA1 ATP10D EMB SLF1 RPS10 CCL4L2 MATK CRIP1 EIF4B WDR74 XCL2 GSTP1 SATB1 EEF2 STOM PCBP2 SIRPG ARHGAP18 HLA-DPA1 RPL19 YWHAZ RPLP2 PRF1 GLIPR1 SCML1 TSPYL2 SSR4 LDHA ENSA MYL12A PTPN22 GPR171 PABPC1 ATP5F1E CCNI SAMD3 SMARCA2 SAMHD1 GYG1 GADD45A DSTN ALOX5AP NR4A2 C1QBP CAPZA1 CASS4 RPL34 SERF2 GNG2 GSTK1 CTSB IL6ST IFITM2 SPCS3 ZFP36 CLSTN3 TESPA1 GPR183 PARP9 ATP5F1B HSPA1A RPS15 RPS4Y1 SAMSN1 TBCD RPL13A HLA-DRB1 NBN AIF1 PDE3B RPL38 CIB1 DYNLT1 LGALS1 CDC42 FKBP11 OSTF1 UBE2L3 CST7 RACK1 ANXA6 CLIC3 SAT1 CHST12 GLIPR2 BRK1 CES1 ATP5MF CD2 PLP2 GPR65 PSME1 CTSW NUGGC RNASET2 IFNAR2 MRPS6 IKZF2 ARPC3 MCUB KIF13B FHIT PSMB6 CXCR4 IKZF3 MAP4 ZC3H7A ADGRG1 YWHAQ RIC3 KLF2 SPCS2 AHNAK CALR RPS15A PARP8 IVNS1ABP CD82 GZMB TPM3 MT2A TRERF1 ADA2 PMAIP1 ZEB2 TXNIP RPL8 RPL6 RPS27 FTH1 RPL21 OXNAD1 IFNGR1 SNX9 ACTG1 ATM RPL26 HNRNPA0 CD99 IL9R SOCS3 CPNE3 ANXA2 IQGAP1 CD69 RPL11 CYBA SLC7A5 RPL30 CSTB PSMA5 PSMA7 RPS3 SPINT2 H4C3 FAAH2 RPS9 F2R HCLS1 HERC5 PSME2 CCL3 CASP8 HLA-DMB MYO1F IL7R RPL36A LTB RPL7 PHTF2 MSC SEC61B TALDO1 CD3D BST2 LDLRAP1 NAA38 SMIM3 ELOVL6 TMEM50A NIBAN1 ZFP36L2 RPS3A UBL5 SMCHD1 ATP5PB MAL KLRG1 NPM1 CCR7 RPS14 ITGB1 ICOS MYO1G GZMA RBM3 PSMB3 SP140 ACTN1 GPI HMGB1 ADD3 RPL13 KLRD1 HLA-DPB1 HSPH1 RPL14 CD96 GBP1 STAT3 RAC2 SEPTIN7 APOBEC3H MGST3 PSMB10 F5 TRAT1 THEM4 CCL4 UXS1 RPL17 NSD3 CD5 FGFBP2 QTMAN CIRBP FASLG RPL5 LAMTOR5 NOSIP SSB IL6R TC2N SSR3 MACF1 CTSH NKG7 JUNB FOS S1PR5 IL32 CDCA7 RESF1 GLUL OASL MCOLN2 RPL4 CDKN1B ACTN4 LEF1 CNST SQSTM1 TMEM273 RNF167 IPCEF1 H1-3 HSPB1 ARID5B CHD9 TNFRSF18 SH3YL1 MYADM PPIB TNFRSF1B RPL31 ACTB LCP2 TMEM131L DHRS7 SCP2 LPXN SELPLG ARPC5 TAGLN2 COMMD8 FKBP2 MAGEH1 ARL6IP5 RPS18 CD27 TNFRSF9 S100A11 DNAJB4 COTL1 PTPN4 TRABD2A RPL10 ZNF683 RABAC1 DAPK2 ATXN1 CALCOCO2 RPS28 YPEL5 CTLA4 RPS23 DNPH1 SELENOT RPLP0 TNFSF8 ZNF331 LMO4 RUNX3 COX7A2 HMGB2 RPL9 CPNE7 SYTL2 CELF2 FABP5 JAML MYL6 APOL6 GNG5 RPS5 VIM PPP1CA HSPE1 THEMIS RCAN3 CCNH LGALS3 LAPTM5 CD40LG DPP4 IL18RAP ITGB2 SCML4 RTKN2 LY6E ACTR2 SH3BGRL3 CAP1 TIMP1 ARPC2 ARRB2 PGK1 IL1R2 AGTRAP GAB3 RPS12 SKA2 CCR5 NOP53 SF1 SYTL3 GRAP2 GK KRTCAP2 EIF3L UGP2 FBLN7 STING1 IKZF4 FCRL3 LDLRAD4 CTSD CD28 RPS29 CD44 FLNA CLIC1 PLIN2 ACTR3 BIRC3 SARAF IL2RG LSP1 AREG RPS6 PPP1R2 RPL10A NR4A1 CBLB TRPS1
Column: 41467_2026_76101_MOESM3_ESM.xlsx-Tconv-Trm-gene

Genes (379): ABI3 RPS8 FGFBP2 APOBEC3H EOMES CCR8 DNAJB1 AKAP13 CPNE7 MYC RAB27A CXCL13 TXK BATF IKZF2 ADD3 PIM1 LEF1 PECAM1 TMA7 NPM1 CD81 MCL1 HLA-DRA NINJ2 IFNG TTC39C GPX1 LTB TNFRSF18 GALM TIAM1 ZFP36 RPSA PIK3R1 BEX3 PLAAT3 HLA-B RPL11 RPL29 ARHGAP18 KLRG1 NDFIP1 RPL21 RNF19A EMB EEF1A1 CCSER2 PLAC8 HLA-DRB1 SLA2 MYL12B NIN CD69 WIPF1 TOX HLA-DPA1 AHNAK PLEK CD40LG TMSB10 PYHIN1 CBLB ADTRP OASL CCL4L2 NR3C1 ITGB1 HSPA6 EEF2 IL10 ARPC5L MAGEH1 TNFRSF4 CD99 PSMB10 VSIR IL7R RPL18 SESN3 B2M CLIC1 SCML1 SGK1 RASAL3 H3-3B IKZF3 MAST4 MAP3K8 EIF3H RPL39 SSR4 CD2 TGIF1 MYADM ANXA2 GUK1 ITM2A CD7 CD226 BTLA AP3S1 IL18R1 TMEM123 FABP5 STING1 GZMH CCR6 TUBA4A MAL MRPL10 F2R ITGAL AKNA MATK CD200R1 SLAMF7 CTLA4 C12orf75 COTL1 RPL4 RUNX3 RPL18A RGCC RNF213 THEM4 GIMAP4 BTN3A2 SH3YL1 ID2 HLA-DQB1 GIMAP7 SRRT TOB1 RPS18 CRIP1 SERTAD1 CASP3 GZMM PLAAT4 NEK7 HPGD ADGRE5 PRF1 CASP4 NFKBIZ ENTPD1 CCL5 SCML4 DNAJA1 CCR7 TMEM131L SYNE1 CHI3L2 RGS1 TSC22D1 RPL13 SLAMF6 IFNGR1 BLVRA KLRB1 IL1R2 IFI16 CCL3 EEF1B2 TENT5C MYO1F PBXIP1 APOBEC3C RPL32 PIM2 RPL22 NUCB2 ITGB2 PRR5L FLT3LG MSN PPP2R2B S100A4 HLA-DPB1 CD55 RPL7 TESPA1 HLA-A TPT1 RPL37 CXCR6 TMSB4X CD38 UGP2 IER2 NFATC2 HNRNPLL FYN ZFP36L2 TIMP1 NKG7 TBC1D4 SPOCK2 HLA-DQA1 FHIT IL6ST CD44 IFITM2 HSP90AA1 RPS13 PPP2R5C SLF1 RPS6 UBB NCF4 CCL4 RABGAP1L DUSP4 ACTN1 RPL8 CD74 BIRC3 CTSA CLEC2B THADA CSTB CMC1 RPL12 EXOSC9 GZMB SRSF7 GYG1 ARAP2 DENND2D CD6 CAMK4 GNG2 PRDM1 RPS17 CTSW LDHB ZBTB16 TRABD2A WNK1 CITED2 APOBEC3D CYBA SESN1 FXYD5 GSTP1 GZMA CCR5 SUB1 LYAR DNAJC1 RPS12 CLDND1 CD27 SLC2A3 FOXP3 SPON2 SELL SATB1 HERPUD1 ZBTB38 HCST ANXA5 LCP1 CRTAM SEC14L1 EIF3E GLIPR2 HLA-F ICA1 FASLG HLA-C RPS9 TLE5 PABPC1 PIK3IP1 PSMB9 PDCD1 CAP1 PIP4K2A DUSP2 RPL36A TRAT1 SAMD3 TNF CTSD TAGAP UBL5 GK PPA1 IDH2 HLA-DRB5 HSPA1B USP15 SEPTIN7 SC5D ENC1 TNFRSF25 TCF7 FCRL6 RTKN2 RSL1D1 EPHX2 PARP8 LITAF TERF2IP CXCR4 GNLY PPIB IFITM1 PTP4A2 PILRB UTRN GBP2 CHST12 RPL34 STK17A SAMHD1 JMJD6 STOM AQP3 GABARAPL2 PSME1 AOAH FOXP1 TNFSF9 F5 SERINC5 NOSIP ITM2C RPS3A DNAJB6 PTPRC TC2N RPS5 SH3BGRL3 LAG3 STAM PDCD4 CST7 CXCR3 RESF1 CD84 C1orf162 LYST ZEB2 SLAMF1 RPL3 MCOLN2 REEP5 TSHZ2 RORA IFT25 RPL9 RPL10A APMAP PHTF2 RPL19 RGS2 RPL5 DGKA BTN3A1 ANXA1 ALOX5AP RPS4X THEMIS GPR65 PELI1 GZMK EIF3L DTHD1 ARL4C SH2D1A ATP5F1E PSTPIP1 IL2RA APOBEC3G NAA50 ARHGAP25
Column: 41467_2026_76101_MOESM3_ESM.xlsx-Tconv-GZMK-gene

Genes (767): PRMT2 GZMM PYHIN1 TCF25 SSBP3 TMSB4X PRR5L RCAN3 PKM RPS16 IGFBP7 NAP1L1 COX7C SRSF7 MYL12A EIF3H SRSF9 XBP1 STOM PAG1 GZMH AP2M1 GCHFR RPS12 DRAP1 YPEL1 SIGIRR BATF ADPRM MAL JUNB TSPAN32 XCL1 ENTPD1 CD44 SAMD3 ARAP2 SELPLG RPA2 CISD3 NOSIP PPIB BLOC1S1 KLRB1 CD4 TIAM1 IFITM2 THADA INPP4B WDR74 CAPN2 NELL2 SIRAL2 IL18RAP TMEM154 APMAP STK10 PCSK7 RGS9 PHLDA1 DCTN3 SMAP2 FCRL6 SERPINB1 PHTF2 PTPRE IFNGR1 TOMM20 MTRFR ARHGAP15 CAPZB USP28 C12orf57 GSTP1 RGS1 FAS NUDT5 SOD2 OSTF1 EOMES TES POMP SUN2 ARL4C TNFRSF4 CAMK4 MIB2 LEPROTL1 LAT2 CDC42 THEM4 RPL36 ARPC3 GZMA DNAJB4 CD164 KLRD1 TNFRSF9 RPS3A S100A4 MT-ND4 LDHB MT-CO1 TLN1 CDC42SE1 EIF4B SEPTIN7 TMED2 CCDC12 BIRC3 BHLHE40 FIBP GK NDUFC2 NCR1 HLA-B LY96 TENT5A CCDC85B RPL12 ATP5ME NFATC3 CCL3 CDK2AP2 PLEKHF1 RACK1 MYBL1 SIRPG BTN3A2 LY6E NAA38 KLRG1 ANXA6 TRAF1 CEBPB RCBTB2 RUNX3 HLA-DPB1 TMEM160 CCR6 EBP CH25H CD82 NSA2 SLC15A4 CMTM7 JTB PTTG1 PSMB9 NAP1L4 SPATS2L GPRIN3 PABPC1 NABP1 STARD3NL LMAN2 NUB1 RNF166 GTF2B IFNG GUK1 RAB3GAP1 HSPA1A CREM PDE4B CALR XCL2 TMEM243 SVIP ZFP36 NAMPT RNF19A PDIA3 ADRB2 RHOC GNAI2 ZNF683 STK38 TBCB NMUR1 ELK3 RPL30 VPS26B MAML2 CTSA RPS18 TGFB1 HINT1 PTPN4 CTDSP1 CYBA AOAH CNN2 STAT3 RPL10A DUSP16 TFRC ACTN1 RHBDD2 MYOM2 GPR65 PSMA2 DGKA TTN ST13 ICOS HAPLN3 ASCL2 PAXX RGS10 PLAC8 ADD1 BTLA NCAM1 C11orf21 GYG1 SOD1 SASH3 HSPB1 ZNF101 S100A6 COPE THOC3 ID2 CD27 CHP1 PATL2 CKS2 RNF115 MYL6 RPL11 SPON2 CD200 RAP2B NECAP2 CRTC3 SEPTIN6 CD84 MED10 MYC MATK ATP6V0E2 SSBP4 SIRT2 VAMP2 OCIAD2 SERINC5 CEP78 RERE RPL24 ANXA1 CTBP2 HELZ RALY EIF2S3 PRDX1 RPLP1 COMMD7 P2RY8 TPST2 BSG SH3YL1 IER2 FAAH2 FBLN7 METTL8 PSMA4 CD47 BIN2 GADD45A P2RY10 AQP3 HSP90AB1 NKG7 CTSB TTC38 OXNAD1 PLEKHG3 ACP5 SPN RPL37 FBXW5 B2M ABHD17A ITGB1 OSBPL5 MIEN1 CTSD ITGB7 TLE4 MYL12B ARHGAP30 ZEB2 CDKN2D NDUFV2 ARPC4 MIDN RAB29 TMIGD2 F5 TRIR LYN EZR SELL TSPAN2 INPP5D ZC3H7A ARPC2 ZFP36L1 CNTRL CLPP CD3E SERF2 RAB5C IL6R LEF1 RPLP0 KCNAB2 ITGA4 TYROBP DGKZ HDDC2 PLEK RGCC RHOH CES1 SCP2 AREG FOSL2 POLR2L CCL4L2 CD6 TMEM273 NHERF1 AKNA RHBDF2 SPCS2 GNG2 CHST2 CD300A SESN3 MYO1G PMAIP1 MACF1 CD99 ITGB2 SGK1 PPP1R18 FRMD4B NPM1 KIR3DL2 COPS9 TLK1 LCP1 GALM SPSB3 SAT1 HSPA1B ZNF428 MGST3 RPL39 ARL6IP1 CXCR6 PPP3CA MCTP2 APOBEC3C PLP2 DNAJA1 SNX9 SET TTC39C LGALS3BP SIT1 IL7R BCL11B RNASET2 ADTRP GSAP SYNE1 SC5D TAF1D TSPYL2 RPS13 RPL22 TIGIT ARID5B RPS8 EEF1B2 USP10 EIF5 POU2F2 FBXO6 PSME1 CCNI RTRAF RPL29 DNAJB6 IL21R RBPJ GLIPR2 PTGDR CD52 RASSF4 LGALS3 TLE5 GFOD1 RPL18A RPS9 RPS21 RASSF1 ADGRG5 RAN MYO1F FKBP1A AHNAK SUSD3 RPL4 IGF2R GLUL TNFRSF25 S100A10 BPGM MAPK1 CMC1 CPNE2 S1PR5 NCR3 USP15 GNLY NCALD DNAJB1 SPOCK2 GCC2 FOS TFDP2 UBB LTB PIM2 DAP3 PPP2R5C PRSS23 NCK2 SYTL1 P4HB CD79B HMGN3 PBX4 SLA HLA-F ADGRG1 FXYD5 LSM3 UPP1 TBX21 IPCEF1 NDUFA13 TMBIM1 CCDC88C PTP4A2 HSPA8 TESPA1 AKR1C3 PNISR CCL5 HSP90B1 DAPP1 MAP3K8 CAST GNPTAB GTF3A VSIR ABLIM1 FOSB EPHX2 SYTL2 RAB5IF CYTIP RPL35A RRBP1 CD160 RNF214 MT-ND5 SLA2 VMP1 PPP1R2 TGFBR3 TNFSF8 ITK ATP1B3 HCST RPL28 PFN1 LITAF NFKBIZ PRKCB GPX1 MYDGF SHMT2 SATB1 CST7 ZNF600 UGP2 CD244 CRIP1 SH3BP5 TRAF5 CLIC1 IKZF2 CORO1B HAX1 PIK3IP1 KIR2DL3 TMEM165 FLT3LG GBP2 RPL19 LETMD1 AP3M2 UBE2F NCF1 CD8A CALM1 DHRS7 CTSW SH3BGRL3 MAT2A GSN TYMP POLR2J3 ITGB1BP1 JAML PRF1 CD247 PRR5 ITGAM ADSL DBI MSN SLC7A6 RPL32 APOBEC3G CHMP7 IL6ST THEMIS2 NR3C1 CFL1 NEDD8 SERPINB6 ATG2A NDUFB8 CLEC2B YWHAE LTA CTLA4 RPSA STAM PLAAT4 TNFRSF18 C1orf21 RPS28 PILRB ZNF331 YWHAQ CCR8 DNAJC1 RPS6 HIVEP2 LPCAT1 FGR PPP1CC GABARAPL1 CYTH1 COTL1 EEF2 NDUFB7 SKAP2 LPAR2 RIC3 TBC1D4 UXS1 NOP58 ICA1 MVD MCUB BCAS2 TNFRSF1A HLA-C SYTL3 TSHZ2 CCDC107 SARAF C12orf75 CLIC3 JAK3 ABI3 TRAT1 SLAMF1 HOPX TSEN54 EIF3E CMKLR1 HSPD1 NCF4 EFHD2 CX3CR1 KLRC1 ITGAL PRELID1 NDUFB2 PBXIP1 TAPBP LILRB1 GK5 PASK IL2RA NINJ2 EEIG1 MANF H4C3 CTSC MAST4 MLLT3 PPP2R2B ZNF292 PLAAT3 SLAMF7 FKBP11 HIF1A EIF2AK1 SYPL1 PTGER2 LYAR SAR1A CDKN1B CCDC141 CCL4 TNFAIP3 CAP1 RPS5 FCMR MPRIP MIER1 RPL9 RPS25 PTPRA SLC2A3 AHR APOBR CCR7 NDFIP1 SH2D1B STK4 AGPAT4 AKR1B1 LGALS1 SEC61B CHST12 PROK2 GZMB DSTN TAOK3 EEF1A1 RTF1 FOXP3 VCL FCER1G PPP1CA MX1 CYTH4 SLFN5 SPINT2 MTHFD2 ARF6 LDLRAP1 DUSP4 NDUFA11 CYRIB SCML1 ERAP2 F2R JUN CD320 CD28 RAP1B STK17B ARHGAP5 GPR183 LAIR2 EMP3 FGFBP2 IL2RB FYB1 TKTL1 PXN HSPH1 DARS1 RPS4X FHIT ANXA2 PDGFD LSP1 GPX4 KLRF1 YPEL2 DPP4 MBP KDSR RPL34 AGTRAP PEBP1 FASLG NSD3 RPL8 ARPC5L UBE2E3 DNPH1 CCND3 FLNA BCL2 PDZD4 SIPA1 RTKN2 HSH2D NDUFB10 TACC3 RABAC1 TRABD2A ANKRD28 PPA1 UQCR11 TCF7 RPL5 CD63 ANP32B BEX3 MAGEH1 YPEL5 RNF125 ARRB2 TMEM123 PIP4K2A PTPN12 FGL2 TMEM14C FCGR3A PLEKHA1 FOXP1 ANKRD12 PELI1 IL1R2 SOCS3 PLEKHA2 ID3 CASP6 SESN1 ADGRE5 RSL1D1 RPL18 KIR2DL1 LIMS1 RRAS2 TPT1 RPS23 CYLD PTGDS CCR4 GPR155
Column: 41467_2026_76101_MOESM3_ESM.xlsx-Tconv-GZMH-gene

Genes (507): TNFRSF18 HLA-DQB1 CPA5 LY96 AGFG1 MAST4 ZC3H8 NFATC2 IL2RA IGFL2 CLNS1A FOXN2 HERPUD1 CD55 CD3D NUCB2 GLCCI1 ANKRD55 OXNAD1 ARID1A CIB1 CD226 RASGRP2 EPC1 TMEM63A TP53BP2 PTGER2 PLP2 CD27 BAZ2B PA2G4 AQP3 HSP90B1 MYL12A SELENOW STK38 OAS1 STMN1 PRDM1 MT-ND4 TIPARP TPM4 GNG5 GIMAP7 CXCR6 CARD16 BBLN AP3S1 CORO1A UTRN TGS1 CLDND1 PGM2L1 IFI16 MT-ATP8 ANXA11 RPS2 PPP2R5C RPL36A TNFRSF9 RHOF IFI6 IL2RB RAN HLA-DRB5 PIK3R1 MYO7A ZEB1 AKAP13 FBXO32 ADSL AAK1 C12orf57 RPL13 FXYD5 PDE7B GPRIN3 ICA1 CD3E CD74 BNIP3L FAAH2 CCR6 CCDC6 THEMIS RNF125 SH2D2A TMEM256 MYC DTHD1 HTATIP2 BTLA CTSS NOSIP TIAM1 RTKN2 CAPN2 ELMO1 TUBB PTPN4 RASA3 HSPA6 ZNF217 SH3KBP1 CD200 RPL7 CLEC2B RPL13A CD3G TIGIT S100A6 EIF5A ARHGAP30 FOXP1 PARP14 CD28 S1PR1 TNFRSF4 VPS37B CD79A DHX15 SYTL3 GZMB SLA TGIF1 POU2AF1 RPS29 SQSTM1 KLF7 IL21 TBXAS1 FCRL3 KLRB1 VSIR SRGN SCML4 RPL31 ITK IFITM1 ARHGAP45 LIMD2 ZFP36 IER2 TSHZ2 FBLN7 HIPK2 FLNA METTL8 REL NFKBIZ MYCBP2 CASP6 RPL17 ISG15 JAML RAB9A TOB1 IL7R SESN1 TSPYL2 HSPA1B THEM4 TMSB10 CYSLTR1 TTC39C ID2 IQGAP1 STK17A CCDC107 SIRPG TRIM35 GZMA SNTB2 POLR2K DAPP1 ID3 NFKBIA SAT1 XBP1 NR3C1 PTPRC CTSB CASP1 PCBP1 GAPDH POR CCM2 HAUS1 SAMD3 IKZF3 MAF SRI TMC6 FYB1 DNAJB14 TCF7 TYMP ITGAE RPS20 GPR65 MYADM SESN3 TMEM243 HLA-DPB1 KIAA0319L TNFAIP8 ELF1 FOSB LIMS2 TOMM34 ADD3 PIM3 RABGAP1L EZR MT-ND2 ADA2 SREBF2 LDHB CBLB SLAMF6 CTLA4 CAV1 GPR171 TBC1D10C RNF14 FKBP11 CAPN7 SERPINE2 DPP4 H2AZ1 MEA1 ATXN7 HLA-C CD7 DUSP6 HINT1 NAP1L4 SMCHD1 LTB BIRC3 RNF213 DGKA IKZF2 STAT1 MAML2 IL27RA RGS19 ITM2B CD4 PHACTR2 ZNF331 LYAR CXCL13 CD84 IL1R2 CCL5 ITGB7 CTSW TMEM64 HPGD RCAN3 CTSC SLC4A7 MYO1F PDE4B SF1 ATP5MC2 PASK THADA IRAG2 S100A10 NINJ2 S1PR4 LBH FOXP3 CCDC167 CD48 PPP1CC CD96 KAT6B ATP5PO IL10RA FABP5 PFN1 IGFBP4 GBP4 CDO1 ARID5B SYNGR2 CITED2 ADGRE5 SATB1 ICAM2 SFXN1 LRRC8D NR4A2 PTPN13 HLA-DRA INPP4B LY6E MTHFD2 CYRIB GZMK TUBA1B FCMR RPL21 LGALS3 PRF1 HLA-DRB1 INPP5D AIF1 KLF3 PVALB S100A4 SELPLG IL6ST ITPR1 LDLRAP1 CPM RASGRP1 LGALS1 CXCR3 NAMPT ZCCHC12 RNF19A FTH1 CHI3L2 TOX2 AKR1C3 RPS17 SLC2A3 CD82 ATF7IP R3HDM4 PRKACB GADD45B TRAF5 ANXA2 TUBA3D FLT3LG ALOX5AP TLE5 CH25H PLIN2 SPON2 MYL6B CAST DOK2 ASAP1 PDCD1 ARAP2 PTGER4 CCL4 MAP7 ARMH1 TGFB1 C1orf56 WDR83OS GBP1 YBX1 LDHA MTPN ANXA2R BIN2 MS4A6A SMARCAD1 BRK1 FKBP5 HIF1A EMP3 CDC42SE1 COPZ1 UPP1 LMO7 VMP1 BCAT1 CNIH1 TENT5C TNFSF8 PIP4K2A SLC9A9 RBMS1 ANXA1 CYTIP CCR7 NMB PCSK7 AGTRAP PLAC8 LHFPL6 RAP1B SYPL1 ARL4C CD40LG SH2D1A LSP1 RHOA LIMS1 PRKCH CNOT6L RGS2 CST7 GPR132 NOP53 CYBA PEBP1 CPSF6 ABLIM1 CD47 CLPP RPL27A TAGAP BCAP31 TPI1 RPS4Y1 RPS10 UGP2 TOX HMOX2 NDUFB8 IKZF5 DNAJC15 GBP5 NPAT NAB1 RGCC FAM107B CDC25B VIM ARHGAP18 GLIPR2 PBXIP1 BCL6 RPL26 DNAJB4 SEPTIN6 HLA-DQA1 PPM1K IL32 CASP8 MAGEH1 NBN HIVEP2 RBPJ ELAPOR1 FYN NSD3 CD63 CD69 NKG7 ACTG1 GABARAP SRSF2 NUDT16 USP15 TRERF1 HERC5 CCDC85B C12orf75 TNFAIP3 SMCO4 LITAF ANP32A KLF6 COTL1 SPTAN1 CFLAR PIM1 VAMP2 CCR8 GIMAP4 YWHAQ CALM1 RIPOR2 HMGB2 CELF2 SOCS3 ITM2A RPLP1 DHRS7 NCOA7 SNX6 SGK1 GZMH COA1 SMARCA2 GNG4 TNFRSF1B RUNX3 SC5D OGT BCL2L1 PARP8 PAXX SERTAD2 KLF2 TXNIP RPL23A MT2A CHN1 SEC11A NCALD AHI1 MYO1G ADPRM IRF1 SYT11
Column: 41467_2026_76101_MOESM3_ESM.xlsx-Tconv-Tfh-gene

Paper: PMC13586225 (part 1 of 11)
